Paper: PMC3415036
Gene lists read by software from the paper's tables and supplementary files (Rummagene). Names were converted to human gene symbols, whatever the organism studied; row order is not kept.

Column: v1.xml-Table_2-HIV
Genes (18): AKT1 ANAPC2 CAV2 CCNT1 CD4 CTDP1 CXCR4 DDX3X DMXL1 EPAS1 GRK2 HMCN2 IBTK IDH1 JAK1 MAP4 MED14 MED19

Column: v1.xml-Table_2-Unnamed_1
Genes (18): ELOA MED28 MED4 MED6 MED7 MRE11 NFKB1 NUP153 NUP98 RAB28 RANBP2 RELA RGPD8 RNF26 RPL3 TNPO3 TRIM55 WNK1

Column: v1.xml-Table_2-Influenza
Genes (20): AHCYL1 AIG1 ARCN1 ATP6AP1 ATP6AP2 ATP6V0B ATP6V0C ATP6V0D1 ATP6V1A ATP6V1B2 CD81 CLK1 COPA COPB2 COPG1 FKBP8 IGSF1 IKBKE IL17RA TSPOAP1

Column: v1.xml-Table_2-Unnamed_3
Genes (20): ATG13 JUN KPNB1 LRP1B LY6G6C MAP2K3 MDM2 NUP98 NXF1 PHF2 PIP5K1C PLK3 PPP1R14D PRPF8 PTPRN PTS RACGAP1 RPS10 SIGMAR1 SNU13

Column: v1.xml-Table_2-HCV
Genes (9): RPS16 RUNX1 SF3A1 SF3B1 SF3B6 SNRNP70 TNK2 TRIM28 WDR18

Column: v1.xml-Table_2-Unnamed_5
Genes (15): ARCN1 CEBPD COPA COPB1 CTSF DLK1 DLX6 HAS1 IDS ITGA7 NOP58 NUAK2 PI4KA RABEPK TRIM62
